Paper: PMC7738879
Source: Rummagene, which extracts columns of genes from supplementary tables. Genes are given as human symbols even where the study used another organism, and not in the table's order.

Column: thnov11p1377s2.xlsx-S3-Gene_names
Caption: Supplementary tables  Click here for additional data file
Genes (2440): TRIM56, SLC11A1, RAPGEF2, VAT1, RSAD2, RBM12, SLC39A6, SDCBP, LARP7, SPEN, DTNBP1, MAPK13, AVEN, CDC42EP1, PDLIM4, GALNT7, GRK3, GOLGA4, TAF12, WDR3, UQCRC1, TSC1, TRIM3, TIAM1, STAT2, OXSR1, PARP14, NAPA, SHTN1, TCP1, GIGYF1, RFTN1, PRKAR2A, BRAP, HIVEP1, ATP2A2, RNH1, RB1, TBCK, WWP2, APOB, PNPO, FAM120A, PPA2, CTDP1, MAP7D1, NOP2, SPAST, TPM3, ZDHHC20, ATP13A1, ACBD5, TPM4, RBM4, SKIC2, PRAM1, RPL30, CWC22, ZC3H7B, G6PD, DAP, ARID1B, SNAPIN, DAGLB, LILRB1, RIPOR1, ANKFY1, INPPL1, NLRC4, SZT2, RICTOR, NCK1, JPT1, GFPT1, ALDH1A1, GLRX3, PPP2R5E, FAS, CNNM3, RPLP2, SEPTIN10, OSBPL1A, TBC1D15, CSRP1, NDRG1, MAP4K2, GIT1, CTTNBP2NL, ARFIP1, ATP7A, CYBA, TAPBPL, LMNB1, PPP1CA, ACIN1, TRRAP, DTX3L, ANXA1, CD2AP, LGALS3, DHX36, AKT1, VDAC2, RTN3, HMGA1, AKT1S1, CANX, HYPK, EIF4H, CYFIP1, UTP20, RABGAP1L, PDS5B, KTN1, NBEAL2, MAP3K5, DHX16, HNRNPLL, BIN2, MEF2D, MTOR, TMX1, TCEAL1, VASP, PARP4, DMXL2, SMC4, STX6, CEP135, SCAF8, GRB2, KIAA0930, CEP43, VIM, ARPC4, TGOLN2, PIGR, RAB18, CBR1, NUMB, GIT2, PCBP1, MAP4K5, PIK3C2A, PLEKHA2, SP100, THOC5, TRMT1, ELAC2, ATM, NEK9, FNBP1L, DOCK4, FLNB, USO1, PLXDC2, RILPL1, VPS26A, WASHC2A, DHX29, SUPT6H, TREX1, FKBP8, BAG4, NCAPG, MAPRE2, PLCG1, SYNJ1, FHIP2A, FTH1, MYD88, MCAT, SOWAHC, CLCC1, GATAD2A, LMBRD2, CMIP, STK32C, SLU7, FBL, FNBP4, DPYSL3, NUCLEOLIN, BLNK, EIF3B, PSTPIP1, LIG1, NSUN2, ACSL5, IWS1, SLC39A10, GLG1, TGFBRAP1, SH3KBP1, STBD1, CCNY, SUPV3L1, ITGB2, COLGALT1, ZCCHC8, SNX15, RAB5B, LIMA1, RALGAPB, SELENON, TLE3, HYCC1, SHKBP1, PGRMC2, CHCHD3, ACBD3, RPTOR, PLEKHO1, PDXDC1, KHSRP, TWF1, CLN6, NECTIN4, TMEM115, PRKAB1, ARHGEF6, ESYT1, TXLNA, KGD4, RING1, C17orf75, RILPL2, TEX264, MLKL, EPRS1, SZRD1, UHRF2, IL17RA, TCEA1, DDX20, MVD, FTSJ1, PPP6R1, RAI14, SNX1, YAF2, PRKCI, TOP1, SDC2, LARP4B, FASN, NUP210, MX2, RGCC, SRPK2, CLIP4, BLTP2, RFX5, CACTIN, DNAJA1, SRSF2, ACTR3, SLC16A1, ZBTB21, STMN1, MBP, MICALL2, HSPA5, REEP4, METTL14, TOP2A, DGKZ, RAD23A, CCDC88C, EXOC4, DNAJC5, PIAS1, FNDC3B, EPS15, LNPK, PUM1, BTF3, TRIM22, WDR11, WDR44, SCFD1, KHDRBS1, RHBDF2, ARMC10, RRN3, HDAC10, FBXO6, TMC8, EEF2, DARS1, SLC17A5, FBRS, COPRS, GTF2F2, ERGIC3, CDS2, FMNL1, PGM5, LRRFIP2, CSNK2B, REPS1, JPT2, MED1, LIG3, SPN, SEC31A, NECTIN2, CD2, EIF2A, YTHDC1, ARHGAP27, ANKHD1, HMGN1, RBM26, GNL1, PIK3CG, HSPB1, ANXA4, RAB13, HLA-A, BIRC6, SH3GLB1, RIPK3, INPP4A, PTMA, CSF1, WDR81, PCYT1A, PPP1R10, DHPS, CARHSP1, VAMP8, MRC1, SLAIN2, SCD, ELAVL1, PECAM1, CORO1A, PSIP1, ZMYND8, MAP3K2, PLEC, TJAP1, PPIG, TMSB4X, NOTCH2, BLOC1S5, ERCC5, DNTTIP2, ARHGAP12, SYNGR2, CRIP1, CUL4A, ERMP1, MITF, ELMO2, MBOAT7, MTMR1, C6orf47, CNNM4, SGTA, CLIP1, CD44, POP1, NAPRT, RPRD1B, RABEP2, EP300, HDAC6, NONO, SOS1, ADNP, HACD3, YWHAZ, POLR2A, NCBP1, WBP4, LAIR1, RNF169, ADSL, SH3TC1, CNOT12, COG5, MECP2, LILRB3, BCL2L12, SNX4, DDX21, PPP6R3, BAZ1B, C9orf72, CDC23, USP47, APOE, TMBIM1, APIP, MIA2, TAF7, RPS3, HIVEP3, MFHAS1, EVL, CRKL, FCGR2A, TBC1D9B, MINDY1, LYSMD2, RPL23A, INTS12, DIS3L2, ARFGEF1, PEBP1, SCYL1, MAP3K20, REST, ARFGAP2, ELMO1, USP40, ZEB2, FBXL20, NHSL3, SMARCA2, NUP214, VPS13C, CYB5B, TES, ILRUN, XPO1, PSMA5, FAM13A, PELP1, SH2D4A, ENO1, SMG8, SIGLEC10, ATRIP, VPS53, ELK3, WAC, BZW1, RASA1, RBM6, TMEM164, ALDH3B1, LYN, URI1, DOCK11, CPEB4, OTUD4, PRPSAP1, MTMR10, PLEK2, ITFG2, ANKRD27, ARHGEF40, SPTBN1, STARD3NL, DCP1B, RRAGD, RFC1, MICALL1, IQGAP1, DPYSL2, SPTAN1, PPP2R5D, RRBP1, PLD2, NELFE, CLCN6, TSLIG2, PTPN23, DCP1A, ATF3, GSDMD, UBAP2L, RNPEP, RAB3GAP1, ANKRD50, HDGF, SPAG9, NEDD4L, CERT1, USP5, SDCCAG8, MREG, SETX, FCHSD1, ACTL6A, HCAR2, RRP1B, PURA, DDX3X, MBD4, GSDME, FERMT3, FNDC3A, ATAT1, ABCC1, SMARCD2, ERO1A, JMJD1C, RETSAT, OTUD5, PAG1, ARFGAP3, MACROH2A1, UBTD1, EDC4, IBTK, MRTFB, HP1BP3, NUP155, USP15, ABR, FAF1, DIAPH1, CHI3L1, LARP1, SLC3A2, PHF3, WAS, ERBIN, EPN1, KCNAB2, PIK3R5, CTDSPL2, CTNND1, ANKIB1, RILP, OGFRL1, SH3PXD2A, SMARCC2, DOP1A, XRCC1, PALLD, HERC1, RIN2, MSN, GAPDH, NAP1L1, EML4, SPATS2, LMNA, RBM25, RSL1D1, ATP2B4, GOLIM4, RPS6KC1, EIF2B4, DEK, CIAPIN1, TRAPPC8, SSH2, HS1BP3, SCAMP2, PARP1, LPIN1, ZSWIM8, RSF1, RHOG, ZNF622, ASCC2, TNS1, SURF6, CXorf38, ATL3, SRSF7, ACTR10, RBM33, NFRKB, EMB, TPRN, ARAP3, ARHGEF16, PATL1, MYADM, BCR, FTSJ3, PACS1, BRAF, GABARAPL2, SLC29A3, ATP1A1, C9orf78, RELB, DIP2B, ARHGEF18, SLC38A2, STAG2, SP1, REM2, SLC44A1, INPP5D, ATXN2, INTS3, NUCB1, NDRG3, PLCG2, ZC3H14, GNB2, ARHGAP9, RIPK1, RRAGC, CYLD, DNMT1, SNAP29, NOL8, APOOL, ACACA, IMMT, RPL24, PRPF6, CHM, CPNE1, APOL3, CBX8, USP6NL, PDLIM5, TBC1D10A, CKAP4, PLEKHF2, RAD23B, WBP11, NBN, TPMT, G3BP2, UBR2, NUMA1, EMC1, DNAJC2, OTUD7B, ABHD2, UBXN6, ALKBH5, UNC13D, USP24, STK24, SNTB2, AGFG1, CTPS1, TRIO, CCRL2, EBAG9, ARL6IP4, PSEN2, YY1, TBC1D22A, CHD2, SH3BGRL, MPHOSPH8, TRMT10C, RGS12, DOT1L, EIF6, GOLM2, PDPK1, OSBPL3, TRA2B, HSD17B4, WDR26, HNRNPM, SEC62, SNX17, HUWE1, CARD9, DYNC1H1, ALG3, ILK, TRAK2, GIMAP4, RNF135, NIPBL, TEP1, RBM15, ETHE1, ARPC1B, BAG6, HCLS1, NCOA2, G3BP1, CLASP1, MAP2K7, APEH, PIK3R1, HNRNPL, RPL13, SF3B1, ATP11A, PLEK, IQGAP2, PGAM1, PCTP, CEP170, CCAR1, IRF8, FLNA, CASP8AP2, CLASP2, WDR33, API5, EPN2, STAT5A, SLC66A2, AKAP17A, TMEM63A, GRK2, NME2, AGAP2, GTPBP1, SAFB2, HNRNPU, TAP1, NCF1, KIF13A, FBXO4, BCAR1, KANK3, SHC1, NCOA3, PHACTR4, SRRM2, SDE2, BSDC1, ARMCX3, MAPKAPK2, BORCS5, NECAP1, GPCPD1, RAB34, UBE3A, PSMC2, UBXN7, FGD3, PRKAA1, YLPM1, ASPSCR1, MAP1S, TET2, TBC1D4, CBLB, TRAF7, RNF214, H1-4, OSBP, TMEM106B, SAP130, DOCK8, UPF1, SIPA1L1, VIPAS39, BTK, LEO1, STX4, TMUB1, THOC1, ADAM17, MAP7, DYNC1I2, ZNF316, SVIL, CLCN7, EEA1, DBN1, GOLPH3, FKBP15, ACSS2, TRIP10, CD84, SAMHD1, FYB1, PKN1, SPATA13, ADD1, PSMA3, PPP1R7, CDK7, NHEJ1, RAF1, MYO5A, RO60, ZC3HC1, ASAP1, TRAPPC10, LARP4, MOSPD2, TRMT61B, STX16, SIL1, BRAT1, NEMF, SGPP1, TBC1D24, TLK2, MBD1, PPP1R3D, MIEF1, STAT1, RBM39, RTN4, VPS50, ITGA4, IRAK3, ZFR, NUP98, MORC3, TMEM184B, YTHDC2, AMFR, XRN2, SEMA4A, CNPY2, DNAJC17, ITGA5, UBAC1, PGD, PSMF1, AKAP10, TFE3, FBP1, CDC42BPB, GPAT3, GNG5, ARID3A, PTBP3, MRPS16, LSM14A, CAP1, ZFYVE19, MTF1, CD300LF, CNOT4, ELOA, RPS10, IFIT3, SIGLEC9, ARHGEF3, STIM1, ABLIM1, COG7, ARHGAP17, ANK2, BCL6, GORASP2, SEC23IP, SNAP23, NCKAP1L, FGD4, CCDC137, RAP1GAP2, SRSF3, FADD, NR1H3, STIM2, TOMM34, SEC61B, ITPKB, LASP1, GPI, DCPS, KIF1C, SRSF9, TNK2, RASSF4, NUP133, RPS8, SSR1, PCBP2, YIPF1, ZC3H18, HK2, CBL, KXD1, PRPF38B, BRD4, RANBP9, NSFL1C, SLC1A3, NF2, EGLN1, BLTP1, ESYT2, TMCC3, DOCK10, PA2G4, SUPT5H, SLC25A46, C1orf52, VPS35, SIK3, PDHA1, BSG, PPP2R5A, BAP1, ARPC5L, SCIMP, IKBKG, TFRC, SBF1, GIPC1, EIF3M, MCRIP1, RAB27A, DUT, HDLBP, SIGLEC7, MIOS, PIEZO1, SH3BP1, KIF13B, TIGAR, PPP1R37, KIF16B, HDAC5, RPS17, OGFR, HSP90AB1, MTMR3, TPR, CDK12, CLUH, CAMKK2, MAP4, SLC28A3, HBS1L, RNF20, TYMP, VCL, VPS51, IKBKB, SLC27A3, SH3RF3, CAMK2G, SART3, PI4KA, DENND1A, NFAM1, EXOC8, RAB8A, PPP1R18, PRKAR1A, SMCHD1, GCFC2, SEC24B, DKC1, UBA1, STX17, EIF3F, MEPCE, TNFAIP2, TEX2, RAB42, DBNL, STT3B, TRIM28, OCIAD1, PSMD11, PRKCD, TNFAIP3, PBRM1, NUP93, SPG21, SRRM1, ALDOA, CYBB, IGF2R, PRPF31, PGRMC1, BACH1, UNC13B, KDM5B, SCRIB, CASP7, ACLY, CLN3, CD40, PLIN3, SYNRG, IFIH1, TTC39B, ITGA3, KATNIP, GIGYF2, M6PR, ROCK1, MTFR1L, UBASH3B, RAPGEF1, METTL3, TTC7A, PEX1, MYH9, TRIM47, ARHGAP15, CPNE3, CTIF, MAD1L1, TWF2, EIF2S2, PLCD1, RALBP1, GOLGA3, TRIP12, STRN3, ARGLU1, NFKB1, SRSF6, CHMP2B, WDR37, PELO, PRPF3, CCT2, TMF1, MPST, CDK9, TNIK, STK38L, GPSM3, CDK14, RAB10, KNG1, DDX50, VAPA, RABGEF1, DTNB, TBC1D17, SERPINB1, BIN1, PGM1, ARHGAP1, SLAMF6, RASSF2, ITGB7, EIF4G3, SPECC1L, SP110, PRKACB, FOSL2, PDLIM2, BCLAF1, PTDSS2, CEP152, NBAS, MFSD6, PPIL4, DAXX, TBC1D10C, DTX2, CLTA, PLEKHO2, FCGR1A, FKBP3, ADD3, ITGB1BP1, TOMM70, H1-10, MKI67, FBXW11, INPP5F, ZFP91, DENND4A, BABAM1, PSEN1, USP20, NUFIP2, CSDE1, RPL34, CHKB, WDR48, BORCS6, PEA15, SOWAHD, VPS11, ANKLE2, NADK, SEPTIN9, NUP153, SON, TRIP11, PTDSS1, ARFGAP1, NUBP1, CBX4, USP14, APMAP, RAB5C, ACO1, USP7, IFI16, MCM3, PIK3R4, ZFYVE16, CASP10, BAZ2A, PRKAR2B, WIPF1, CAPZA1, ARHGEF1, RFLNB, FRYL, RRP8, CTTN, COMT, ANKRD17, B4GALT1, RIPOR2, MFAP1, TRIM25, PHF10, PIKFYVE, CRYBG1, RYBP, SLC49A3, EIF3C, BCL9L, SEC61A1, ICAM1, DYNC1LI2, ARHGEF2, FBP2, HNRNPA2B1, RABEPK, TRAFD1, DBR1, EEF1B2, CAMSAP1, SLK, AP1AR, UBE2E2, GTF2I, MPP1, CROCC, BRK1, FKBP1A, NUMBL, PPP4R3A, QRICH1, TERF2IP, UNK, ISCU, CEP350, NRBF2, RCSD1, ABCF1, SMC3, CARD11, ARHGAP31, PARVB, PDE3B, LRRC47, PRP4K, PLXNA1, PI4KB, SLC8A1, GART, AAK1, BUD13, PILRA, TOR1AIP2, ITPRID2, CD276, CREBBP, TBC1D5, APP, COPA, PDAP1, SIRPA, ANAPC1, STK26, CD274, CC2D1B, ZMYM3, QKI, BAZ2B, ARAP2, DDRGK1, CFL1, TFEB, ADGRE2, PTPN12, NUP88, AFTPH, TRAM1, SYMPK, BAD, SH3GL1, AIF1, POLR1F, SNX11, AP2M1, CLINT1, CARS1, HK3, PACSIN2, H1-3, LUC7L, MTHFR, GLCE, NELFB, PIP4P1, HCK, RBM17, UTRN, PI4K2A, SHARPIN, TSC22D4, PDLIM7, NFKB2, BLTP3B, PHRF1, APOBR, PARP12, EIF2AK4, DHX8, BICD2, TMEM245, S100A9, PHF14, PJA1, RELA, SRPK1, ARID1A, HNRNPK, EIF3J, CCDC6, DOCK1, CSNK1D, SGTB, TAP2, MINK1, HNRNPA1, GSK3A, AKAP11, PIK3CD, ANXA5, WDR91, SSH3, VWA5A, SLC1A4, KRR1, STRIP1, TXNL1, PKN2, FMNL2, ARAF, GYS1, SRGAP1, TRPM7, FUBP3, RRP1, GAPVD1, GRIPAP1, CALCOCO1, DLGAP4, GDF15, HBP1, SLC9A7, DDI2, TMEM11, OSBPL7, ZNF687, SRFBP1, PANK2, DUS2, CAD, ARHGAP26, RIF1, HTATSF1, RASAL2, TNS3, TRPV2, GNAS, CTNNBL1, PYM1, NAA10, SNX2, RAB6A, CYBRD1, CAAP1, EIF3A, PCM1, TCEAL3, MYO9B, ARHGDIA, SH2D3C, HLA-DRB1, NKAP, DGCR8, ATOSB, DNPH1, TTYH3, ZC3H11A, FUNDC2, MARCKSL1, DDHD1, PGM2L1, HSPA4, CDC40, IRS2, SNX30, GREM1, INTS13, SRP72, RAB11FIP4, GBP1, PPP1R9B, CC2D1A, CBX3, CCT3, EHD1, ADAM9, NR3C1, UCHL3, WDR43, S100A11, DNAJC8, SORT1, PCNX3, HOMER3, ATP6V0A2, SLC12A9, BAIAP2, RPL19, PPP2R5C, LEMD2, EHBP1L1, AHNAK, MON1B, SLC20A1, NMNAT1, SNX29, SEPHS2, LRCH4, GLYR1, LIMK1, HSP90B1, WWC2, PXN, MED12, STX11, MLF2, NELFA, METTL13, EFHD2, NIBAN1, RAPH1, MAVS, HNRNPDL, ITGAL, PBX2, SCYL2, RSRC2, DDX5, HLA-E, MTA1, PRKACA, LCP1, SERBP1, APOL1, BMP2K, KIF21B, PHKA2, BET1, RPS2, MAP2K4, TYROBP, BET1L, DENND4B, COTL1, ITGB1, TMEM192, DAPK1, BMS1, VPS52, RFX1, C2CD5, AP3D1, PDS5A, PIP5K1C, TMSB10, TMX2, HCAR3, SUMO1, LRRC8A, KDM2A, ROCK2, STIP1, SPP1, VAMP5, TTLL12, KDM1A, RALGAPA1, TARBP2, BTBD9, PAK1, PFKFB3, EIF4G2, CDC5L, DOCK7, SMG6, TRIOBP, TANK, PCIF1, MFF, GBF1, CDK13, GTF2F1, LRRFIP1, ANP32A, EP400, PALM2AKAP2, NCOR1, FBXO38, PFKP, RER1, SNW1, RNF31, KDM3B, CCDC124, STK4, KMT2D, UFD1, SNX12, DIDO1, RPL29, NUP107, SAP30BP, CAPN15, RPRD1A, PITPNM1, IGF2BP2, TACC3, MDH1, ABL1, GNB1, PRPF40A, PGM3, PKM, RRAD, FES, TULP4, NCBP3, RPS28, PURB, ATRX, PSMD2, HNRNPD, SLC61A1, AMPD3, FLCN, CDC27, GPALPP1, ANO6, TSC2, EMC4, HPS5, GCLC, CD46, ATP5F1B, PDE4DIP, HNRNPA3, FOXK1, NOP56, TKT, SOAT1, MARK2, PNISR, CETN2, SEC16A, CD2BP2, THOC2, FAM114A2, NHERF1, GALNT2, RABGGTA, U2AF2, F11R, APTX, SRSF5, CCNYL1, MGMT, TAGLN2, BASP1, SDS, CCR1, KMT2C, MYCBP2, PCBD1, SART1, DST, SCARF1, NCF4, TOR4A, PFN1, RAB14, MAP2K2, MGLL, PLEKHA1, GPHN, SFPQ, LRCH3, METTL1, IARS1, EIF3H, MME, PRRC2A, C5AR1, TRAF2, RNF213, RPS6, MTCL2, CD300A, PAK2, NCOA5, GAB2, PML, SLC6A12, DHX57, SEC14L1, NIBAN2, PPM1H, RPS14, SEPTIN2, ARHGAP4, RPS3A, NAA15, ARHGAP5, PDCD4, CCDC86, ZNRF2, SCAMP1, MYO18A, PRPSAP2, COPB2, PLEKHM1, SLC9A1, PCNT, PAPOLA, THEMIS2, NFATC2, WASF2, ARRDC1, PBDC1, GTF3C1, CCDC9, CD33, TBC1D2, HNRNPA0, MTMR6, UTP14A, CHD4, SNX18, HEATR5B, STK39, CTR9, GOLGA1, PTPN6, SMARCA4, PIK3AP1, PEX14, DENND4C, MAD2L1BP, MACO1, FAM91A1, RPRD2, TOP2B, KCMF1, ARHGEF10L, MAP1A, PTPN11, GTF3C3, RIC1, DAPP1, SPIRE1, DNAJB6, VPS26B, NES, SIRT6, DMAC1, MKNK1, SRP19, CHMP5, RABL6, HDGFL2, TCF25, WDTC1, RCC1, DDX17, DDX1, ADAR, THRAP3, VDAC1, EPB41L1, WTAP, MYO1F, CD86, RANBP3, AIFM1, SNX5, TSC22D2, CRTC2, KLHL22, TNIP1, WIPI2, YBX3, TADA3, KATNA1, EPS8, RMDN3, APBA1, RPL21, NOC2L, APPL1, CSTF2, MTA2, PRPF38A, EIF4EBP1, IRAG2, CAT, AP3B1, KHNYN, DENND1B, DNTTIP1, HVCN1, PTPRO, GPR84, SYAP1, ADCY7, KPNA1, RRAS, EPB41, FNBP1, RAB7A, ITCH, SRF, DDA1, GTF3C2, CHD1, GALNT12, CORO7, ITGA6, BAG3, IQSEC1, CRYBG3, SMAP2, PIP5K1A, FCHO2, CMTR1, TUT7, H1-5, UPF3B, DOP1B, TRAPPC12, CDV3, FGD6, DTD1, VAV1, GPRIN3, MAP3K7, CDKL5, LAMTOR1, XPO4, PRKCB, HDAC4, ERC1, EDC3, RNF113A, GSS, LMNB2, BCKDHA, DAB2, MTRR, LRRC8D, TP53BP1, SRGAP2, SF3B2, POGZ, ZYX, PRKX, ELL, SNIP1, HCFC1, BST2, TCOF1, ERICH1, RPL15, GHDC, ATG16L1, KRI1, MVP, FCHSD2, FLII, CD83, GAS7, ATP13A3, HNRNPH1, TAB2, DDX3Y, PFDN4, USP10, FEZ2, PIK3C3, TRIM33, FCHO1, SLC35C1, PLEKHM2, IVNS1ABP, MARCKS, MAML2, NFATC1, RIN3, EXOSC9, ACAP2, ARFGEF2, RBBP6, SLC4A1AP, RAB11FIP1, KIF5B, CDKN1B, SKP1, DENND6A, WFS1, WDR55, MTMR12, EXOC7, H2AX, NFKBIE, TALDO1, DDX24, SNTB1, PPFIBP2, MAPK14, PNN, LRPAP1, TOM1, PHKB, NIFK, HMGXB4, LSP1, GMIP, SIN3A, CPSF7, ELF1, DBI, CIRSR, LRRK2, SHOC2, JAK2, SYK, MIB2, FERRY3, GBP5, PGM2, C1orf35, GGA2, RMC1, AFAP1L2, ZNF362, STX12, NAGK, IL16, UBR1, MAPRE1, LRP1, USP4, HEATR5A, DMXL1, EIF5B, BACC1, SRA1, MIA3, RETREG2, NRDC, ZC3H6, NARS1, XPR1, SUGT1, HECTD1, COG3, PSME2, NMI, SLAMF7, CPNE6, RASAL3, NAP1L4, PPME1, GATAD2B, OPTN, SRSF11, HDAC7, MAP3K4, SND1, LPXN, MARK3, BHLHE41, MCM2, FRMD8, SIRT2, PRAG1, EPB41L3, CORO1C, NOLC1, SEPTIN6, GPS1, CCT8, RGS3, PTPN7, RPSA, LYAR, RETREG3, TOR1AIP1, SAFB, ZFP36L2, TBC1D1, DEF6, PTPRJ, CCDC93, EMD, MEF2A, CHD8, STUB1, RREB1, PPIP5K2, OSBPL11, BOD1L1, EML3, ALAD, DFFA, SAMD1, RGS19, RNF40, RGS10, SORBS3, ZNF185, EFR3A, ATP2B1, PNKP, SLMAP, STK38, NSMCE3, WRNIP1, MSR1, TBC1D2B, APBB1IP, DVL3, PPP1R21, CD99, BTBD1, MYBBP1A, GPATCH8, ATXN3, RAB8B, ARHGAP18, EXOSC10, GIPC3, REEP5, PTPN18, ZC3HAV1, HARS2, PSD4, KLC2, TRMT2A, PPP4R2, BLOC1S1, TAOK1, DPM1, SCAF11, PRKRA, HSF1, CRELD2, GOLGB1, PUM2, CCPG1, CD247, GNG2, PRKDC, MTPN, SRCAP, GRN, AUP1, INTS1, RSBN1, NCOA7, SEH1L, VSIR, RBM34, DSP, SYNE1, STAT3, ZNF385A, NUDC, VIRMA, RECQL5, UPP1, GGA3, PFKFB2, SLC35B2, TASOR, CPSF1, EIF3G, YTHDF2, VPS4B, P2RX7, PTPN1, PRKAG2, NDRG2, BRPF1, VPS4A, CRK, ARHGAP25, EEF1G, PLEKHF1, PTPN2, RUFY1, NCF2, TACC1, GMPR2, DNAJB2, FARP1, RANBP2, RABGAP1, RAPGEF6, JUN, MTDH, DPY19L1, NT5C2, APOL2, LCP2, KLC4, CAPZB, UVRAG, PPP6R2, PSMD3, CHAMP1, SUCLA2, COASY, C2CD2L, MYOF, VDAC3, MZT2B, SPECC1, KMT2A, RPGR, NUP50, TJP1, MIER1, ACTR2, LPCAT2, YBX1, PWP1, DENND3, OXR1, NCKIPSD, XIRP1, PSMA2, ARHGEF7, MKRN2, HEXIM2, WIZ, KIAA1755, NCOR2, RPS6KA4, AVL9, EPG5, TTYH2, RACK1, CAPZA2, NOP58, BCKDK, MIDEAS, SPATS2L, RENBP, SF1, REEP3, AMPD2, EXOC2, H1-2, SLC4A2, PTPRA, HLA-B, XRCC6, PHF6, DENND1C, DLG1, TP53I11, GDI2, PACC1, CAMKK1, HSPH1, UBA7, PPID, FIP1L1, RTN1, AGPS, ATP6AP1, SRSF4, FSCN1, PPHLN1, CNPY4, COPE, POLR2M, SPG11, LIMD1, ACAP1, PSMB10, CRTC3, EEF2K, ATXN2L, MAPRE3, PTPRE, ANXA2, SLC2A3, ITSN2, CEP97, AKAP13, ILF3, CAMK1D, NUP160, RBM8A, STXBP2, TGM2, WDR77, UFL1, SMAD2, MAP4K3, PPP1CB, DSE, PPM1M, USP8, LAP3, RUFY3, WASHC2C, PTK2, ITPR1, CARMIL1, HSP90AA1, SKAP2, DOCK2, SLC35F6, MACF1, RB1CC1, NRP1, CBX1, PNPLA6, AHCTF1, SIPA1, TBC1D10B, FAM8A1, SNRNP70, HMGCS1, RBM7, DCK, SLC4A7, ADRM1, RBM10, MAPKAP1, NUCKS1, ENSA, SPRY2, BLTP3A, IRF2BP2, CLDN23, SLC15A3, ZNF638, DOK1, CA2, TTC4, PPAN, TAOK3, NUP188, BAZ1A, PRCC, ZFYVE26, RALY, POLDIP3, OAS1, WDR47, SH2B2, PLCB2, DCUN1D5, MTMR14, TNFAIP8, CLTC, MTMR2, ABI3, ABHD15, CAMK2D, SRSF1, FYTTD1, VPS13D, SCAF4, DNM1L, DHCR7, SCAMP3, FHOD1, RBM12B, KLC1, SLC26A6, CLDND1, EEF1D, NPM1, RNPS1, CAPG, GAS2, CCAR2, PIK3R6, YWHAG, SLC12A6, LNPEP, XRCC4, PGK1, DNM2, CRTC1, ZMYM4, SH3BP5L, TLK1, SEC22B, LBR, SLIRP, UBE2V1, HOOK3, AKAP8L, STK10, NMT1, TBX21, HNRNPC, TRA2A, IMPDH2, WASHC4, ZDHHC5, ABI1, HTT, RPS6KA1, LRCH1, CBFB, CDKN2AIP, EPS15L1, RPS26, ARFIP2, FNTA, SH3BGRL3, PRRC2C, NF1, CCDC88A, CHMP7, TMEM201, PIK3R2, RAB1B, PCF11, UBE4B, CIC, GAK, SF3A1, ZRANB2, EXOC1, SUN2, NDUFV3, HNRNPUL1, BRF1, INF2, ARL2BP, EIF4G1, STK3, CCNK, GGA1, PDE7A, WDFY3, PIP4P2, ATG2A, SLTM, RAB7B, SMCR8, SQSTM1, STAM, MTAP, ETV6, EML2, GALM, PAXX, EVI2B, LRMDA, REXO1, ZC3H13, CAST, MATR3, ZBTB7A, SRSF10, USP16, UBR5, UBE2J1, U2SURP, STEAP3, ARMC1, KIF1B, TSG101, PRKCH, MTM1, BPTF, GMPS, GOSR1, AGAP3, VAMP3, PLEKHA3, PLA2G4A, ABCC3, PPP1R12C, DOK3, TRAPPC14, SOS2, WAPL, DCTN4, PSD3, DOCK5, RUBCN, RPS6KA3, MVB12A, DEPDC5, RAB12, LAT2, ARHGAP30, EVI5, DDX27, LGALS1, CNOT2, RIPK2, EPS8L2, RALA, RPL18A, EEPD1, DYNC1LI1, VCPIP1, ARHGAP45, CD99L2, ARPP19, CDK18, DGAT1, APBA3, SLC38A10, PLCB3, CCDC88B, IMPDH1, TNFRSF1B, TCF20, MCRIP2, DDX54, ILKAP, SRRT, NASP, SEPTIN7, PLXNC1, ADAP2, BNIP2, MON2, N4BP1, GPN1, HMOX1, CD74, ANKS1A, NFATC3, EHD4, FKBP5, PSMD1, TSSC4, RPS27, SLC12A2, GDAP1, STOML2, TYK2, PFKL, ATG9A, CCM2, SSR3, MAST3, CSNK1G3, KIDINS220, DOCK6, PLPP3, SLC26A11, UBE2O, DIP2A, DCAF8, PTMS, AKAP1, NUP35, FGD2, TMPO, RPL17, RBM27, RBSN, TLN1, MAPK1, POM121C, CLIP2, RBM42, NRBP1, FRMD4A, FGD5, GOLGA5, SMG9, ITGAM, CSTF3, PPP1R12A, NOM1, POLR3C, LARP1B, SASH3, PHF23, TPD52L2, RMDN2, FGR, MYO1E, DDX10, TNRC18, SLC43A3, LUZP1, ZZEF1, SLC30A1, IRF2BPL, DDX23, WARS1, BCL2L13, LDLRAP1, GSK3B, TPI1, DOCK3, BORCS8, FXR2, UCKL1, STK11IP, PARP10, LTB4R, RAB31, MCMBP, GABPA, DSTN, SORBS1, MDP1, HNRNPUL2, MAP3K3, RAVER1, SNX27, SGK3, MAPK3, PTK2B, GLUL, WNK1, SMARCC1, MICAL1, RBMXL1, WASL, PRKCA, SLC16A3, RELCH, CLEC16A, SEL1L, STX7, ANP32B, RELL1, C19orf38, LSR, REXO4, BCL10, SLC9D1, ZNF592, FLAD1, MICAL3, SLC16A10, DDX6, OSTM1, KPNA6, EIF4EBP2, ARHGAP22, RBM14, RAB1A, IGHMBP2, CCDC97, SLC1A5, OSBPL8, RBMX, MATK, WDFY4, GAL, USP39, PARN, RCOR1, KCTD12, SERINC1, ATL1, AHSG, VAPB, SSB, EIF4B, ARRB1, STXBP3, PBXIP1, SRC, DCTN2, GCC2, ATP11C, AP1M1, PPFIA1, PSME3, RABEP1, DICER1, MAP4K4, ARHGEF11, SH3BP2, BCAR3, TMEM230, CASC3, EPB41L2, RANBP10, UBR4, PTPRC, CLMN, ARHGAP10, PCNP, EPSTI1, SET, ZBTB37, NFX1, RBM5, CCT6A, RPP30, TMCO1, RBL2, ARAP1, SLC12A7, IKBKE, CUX1, ZC3H4, TNRC6B, PTBP1, SLC7A7, NECAP2, DENR, USP9X, RNF123, RALGAPA2, HEATR3, WDR7

Column: thnov11p1377s2.xlsx-S4-Gene_names
Caption: Supplementary tables  Click here for additional data file
Genes (269): PLXDC2, TLN1, CALCOCO1, SDC2, VIRMA, PRKAR1A, KIAA0930, NCF1, NMT1, HK3, RTN1, CNOT12, PDLIM4, REST, PRAM1, HSPB1, ARHGAP25, GBF1, KHNYN, PLXNC1, TSC2, BAZ1B, SEC22B, SLAIN2, VIM, EIF3G, ANXA2, EPB41L3, NUP188, PKN2, PALM2AKAP2, EIF3C, RABEP2, BCL10, VSIR, FRMD8, LARP1, PIKFYVE, NUMBL, SCIMP, EML3, MBP, PML, RIPOR2, RCSD1, EPS8L2, APOBR, GMIP, PARP12, CYBA, HUWE1, FMNL1, TRIM3, GRK2, RBM10, SEC61A1, CTTN, SQSTM1, VASP, ARHGEF2, PRAG1, ARHGAP1, USP9X, EIF4EBP1, STIM2, TXLNA, DLGAP4, DIDO1, MATR3, ACTR10, MAVS, STAT1, PAG1, CTPS1, EPB41L1, CCDC6, ARHGAP5, RPS8, WBP11, ZYX, KHSRP, CD74, PPP1R18, SHTN1, PPP2R5D, SLC16A3, ITPR1, CRYBG3, STX4, HVCN1, NES, DDX23, UBE2O, TEX264, PRRC2C, BIN2, SPAG9, SEC61B, NCOA2, PNPLA6, RMDN3, EVL, FNBP4, PACS1, DOP1B, INPP5D, NCBP1, GOLGA4, MIER1, EIF4B, DNM1L, SIPA1, DDX5, ADAM17, PRP4K, SNX27, PEA15, HNRNPC, VAMP5, S100A9, AHNAK, DOCK4, GORASP2, WARS1, TEX2, LYAR, RABGEF1, CD44, ASAP1, HECTD1, TTC39B, SASH3, ATF3, MATK, NDUFV3, HTATSF1, PPFIA1, LIMK1, NDRG1, ITGB2, ARHGAP4, NEK9, MAP4K2, ZDHHC5, CARHSP1, TMX1, SON, AIF1, FOSL2, NHERF1, FKBP15, IL16, SERBP1, TPR, WDR44, NSFL1C, WDR43, PFKFB3, LSM14A, FBXO6, TP53BP1, FUNDC2, DGKZ, DDX17, MICAL3, TBC1D9B, CPSF1, SSR3, TMEM230, CTTNBP2NL, MYO9B, TNS3, GSK3B, SNAP23, TRRAP, OGFR, LSP1, TRIM28, OSBPL11, PTPN12, LRCH4, ZC3H18, NUMA1, SLC4A7, CBL, GIT1, NIBAN2, UBA1, STK24, NBEAL2, ZDHHC20, SAFB, SOAT1, MYH9, NUP98, RNH1, RAVER1, STK10, DPYSL3, LIMA1, SLC4A2, LRRC8A, ATXN2L, MAPK14, TBC1D2, WDR33, NUP155, CWC22, ZEB2, DOCK2, UTRN, RGCC, HOMER3, LCP1, CLCN7, PLEKHF1, DENND4C, LMNB1, U2SURP, CRYBG1, MTDH, HCFC1, GTF2F2, SLC29A3, MICAL1, EIF4G1, THRAP3, NUMB, KCTD12, TMF1, ITFG2, SRRM2, THOC2, MEPCE, EIF3F, ATP1A1, RBM39, LYN, GIGYF2, STAT5A, SOS1, OGFRL1, SRP72, MPHOSPH8, RSRC2, FYB1, AMPD2, SRSF1, PLEKHO2, USP15, DYNC1H1, DOCK8, PARN, CDKN2AIP, RNF31, ARHGAP31, SIGLEC7, LMNA, C5AR1, TOM1, PPP1R9B, TRIM33, MAPK13, OXSR1, PCM1, ARHGEF6, AKAP13, RTN4, MVP

Column: thnov11p1377s2.xlsx-S5-Gene_names
Caption: Supplementary tables  Click here for additional data file
Genes (159): ILK, ARHGAP45, CHD4, SMARCC2, JPT2, PPFIA1, SNAP29, CCRL2, TNIK, MSN, NECAP2, G6PD, ZC3HAV1, TEX2, GMIP, MPP1, NEDD4L, SPAG9, LIMK1, MYO1E, ABI1, PTPN12, PRRC2C, PRRC2A, IL16, ARAP1, RASAL2, CAD, ETV6, EVI2B, RGS3, TBC1D4, CTTNBP2NL, CARMIL1, CLASP2, TMPO, EIF5B, SHC1, FGD2, KIF21B, ZDHHC5, PAK2, SRRM2, EXOC7, MARCKS, EIF4B, MTDH, YBX1, INPP5D, DNAJC2, RPRD2, GIT2, SLC49A3, STK10, ARHGAP30, MAPK3, ASPSCR1, HS1BP3, KIAA0930, SMG9, PHRF1, IRF2BPL, RABGEF1, LARP4, VPS11, TNS1, GIGYF2, CLINT1, EFHD2, OTUD4, TBC1D10B, MIEF1, AHNAK, RAB11FIP1, FERMT3, SH3PXD2A, WDR7, ARHGAP15, PLEKHO1, EVL, APOBR, PPP1R18, ERC1, HTT, SH3KBP1, EDC3, WIPF1, VPS26B, ARHGEF2, GPAT3, DDX3X, SMARCC1, SLC17A5, MYCBP2, RALY, DBNL, ARFGEF1, ITSN2, MARK3, PPP1R12A, ARHGAP12, SEPTIN9, SNX18, EIF4G2, DOCK7, SYK, SLC11A1, PDLIM5, RCSD1, HCLS1, BCAR3, TCOF1, PRKAG2, DAP, GRIPAP1, MAPK1, EPB41L1, LARP1, SYNGR2, SYNRG, PRAM1, CCDC97, RBM25, RBBP6, RBMX, SCRIB, ZYX, OSBPL1A, MACF1, LCP2, MAP7D1, ARHGAP18, CNOT12, DDI2, MINK1, DSP, ARHGAP17, SH3BP1, EML3, MYO1F, PDLIM4, DENND4C, PATL1, DENND1A, OPTN, SORBS3, SOWAHC, KIF13B, CTTN, TGM2, FCHO2, ATXN2L, UBAP2L, MAP4, CRYBG3, PRKCD, CD2AP, SNTB1, WDR91

Column: thnov11p1377s2.xlsx-S11-Gene
Caption: Supplementary tables  Click here for additional data file
Genes (37): NR4A3, RGS1, HSPA1A, HMOX1, MSC, HSPA1B, EHD1, G0S2, ADM, SLC43A2, SIK1, SRXN1, NOCT, DNAJB4, SLC2A14, PPIF, GCLM, DUSP1, CXCL8, HSPA1L, OLR1, ID3, NAMPT, SOCS3, CLCF1, SLC16A6, OSGIN1, GPR183, TAMALIN, SLC2A3, SLC7A11, DUSP4, PHACTR1, CYTIP, DNAJB1, ARRDC3, TXNRD1
